Paper: PMC5657123
Gene lists read by software from the paper's tables and supplementary files (Rummagene). Names were converted to human gene symbols, whatever the organism studied; row order is not kept.

Column: 13293_2017_153_MOESM3_ESM.xlsx-rs960709_SLC39A8_LD_check-Gene; 13293_2017_153_MOESM6_ESM.docx-0-eQTL_Gene
Caption: 2 values in relation to the corresponding SLE-associated SNP are found in Additional file **3**  “Analysis of sex-specific eQTLs using LD SNPs”. SNP*sex Interaction analysis of SNPs in high (r2 > 0.8) or moderate (r2 > 0.5) LD with the sex-interacting SLE eQTLs. (XLSX 10 kb)
Genes (6): CTSB, PXK, ARCN1, SLC39A8, DHX9, CD74

Column: 13293_2017_153_MOESM6_ESM.docx-0-Reported_gene_s_associated_with_SLE_pSS
Caption: in the B cell dataset, as well as the online sex eQTL analysis tool (http://52.37.20**6**)  “Sex-influenced eQTL effects in monocytes and whole blood”. SNPs with SNP * sex interaction terms of FDR < 0.05 analyzed for sex-influenced eQTL effects also in monocytes and whole blood. (DOCX 81 kb)
Genes (5): BANK1, TNIP1, PXK, CXCR5, NCF2

Column: 13293_2017_153_MOESM2_ESM.xlsx-Sheet1-Gene_region
Caption: the full cohort, we used the standard method applied in the MatrixEQTL R package [3**2**]  “Number of probes analyzed per SLE/pSS SNP”. List of SLE/pSS SNPs included in the eQTL analysis, with corresponding numbers of gene expression probes analyzed per SNP. Sheet 2 lists the individual probes and corresponding genes. (XLSX 18 kb)
Genes (14): STAT4, TNIP1, IFIH1, CXCR5, IL10, PXK, JAZF1, LYN, BANK1, BLTP3A, IL12A, NCF2, TNFAIP3, IRF8

Column: 13293_2017_153_MOESM2_ESM.xlsx-Sheet2-Unnamed_1
Genes (18): ANKS1A, RPL10A, LEMD2, SRPK1, ILRUN, DEF6, MAPK13, BLTP3A, PACSIN1, NUDT3, FKBP5, SNRPC, SMIM29, PPARD, HMGA1, ZNF76, RPS10, FANCE

Column: 13293_2017_153_MOESM2_ESM.xlsx-Sheet2-Unnamed_3
Genes (8): MAP3K5, IFNGR1, BCLAF1, PEX7, TNFAIP3, HEBP2, CCDC28A, MAP7

Column: 13293_2017_153_MOESM2_ESM.xlsx-Sheet2-Unnamed_5
Genes (5): TAX1BP1, JAZF1, SKAP2, CPVL, HIBADH

Column: 13293_2017_153_MOESM2_ESM.xlsx-Sheet2-Unnamed_7
Genes (15): STRIP2, IMPDH1, TSPAN33, UBE2H, CALU, IRF5, GCC1, ATP6V1F, TNPO3, RBM28, CCDC136, LEP, ARF5, ZNF800, SND1

Column: 13293_2017_153_MOESM2_ESM.xlsx-Sheet2-Unnamed_9
Genes (11): NEIL2, CTSB, PINX1, SOX7, FAM167A, FDFT1, FAM86B1, XKR6, MSRA, BLK, MTMR9

Column: 13293_2017_153_MOESM2_ESM.xlsx-Sheet2-Unnamed_11
Genes (5): CHCHD7, PLAG1, BPNT2, RPS20, LYN

Column: 13293_2017_153_MOESM2_ESM.xlsx-Sheet2-Unnamed_13
Genes (8): TRIM44, CD44, CAT, NAT10, LMO2, PDHX, CAPRIN1, APIP

Column: 13293_2017_153_MOESM2_ESM.xlsx-Sheet2-Unnamed_15
Genes (22): RPS25, VPS11, TRAPPC4, RNF26, UBE4A, BCL9L, ARCN1, SLC37A4, DPAGT1, CBL, CXCR5, NLRX1, KMT2A, HMBS, HYOU1, H2AX, PCSK7, CD3D, CENATAC, HINFP, IL10RA, ATP5MG

Column: 13293_2017_153_MOESM2_ESM.xlsx-Sheet2-Unnamed_17
Genes (28): PTDSS2, IFITM2, CTSD, IFITM3, ANO9, PIDD1, DUSP8, IFITM1, RIC8A, PGGHG, IRF7, RNH1, CEND1, RPLP2, CD151, BET1L, PSMD13, SLC25A22, HRAS, AP2A2, TMEM80, PNPLA2, TALDO1, GATD1, RASSF7, CRACR2B, PHRF1, LRRC56

Column: 13293_2017_153_MOESM2_ESM.xlsx-Sheet2-Unnamed_19
Genes (13): KIAA0513, ZDHHC7, COX4I1, IRF8, CLMB, TAF1C, COTL1, EMC8, FBXO31, MAP1LC3B, GSE1, MBTPS1, USP10

Column: 13293_2017_153_MOESM2_ESM.xlsx-Sheet2-Unnamed_21
Genes (11): MYO1B, STAT1, CAVIN2, HIBCH, INPP1, GLS, NABP1, MFSD6, NAB1, STAT4, OSGEPL1

Column: 13293_2017_153_MOESM2_ESM.xlsx-Sheet2-Unnamed_27
Genes (11): DNASE1L3, APPL1, PXK, ABHD6, PDHB, KCTD6, PDE12, SLMAP, ARF4, RPP14, FLNB

Column: 13293_2017_153_MOESM2_ESM.xlsx-Sheet2-Unnamed_29
Genes (6): PPP3CA, NFKB1, SLC39A8, BANK1, UBE2D3, MANBA

Column: 13293_2017_153_MOESM2_ESM.xlsx-Sheet2-Unnamed_31
Genes (10): CSF1R, RBM22, GM2A, CD74, RPS14, CCDC69, ANXA6, ATOX1, DCTN4, TNIP1

Column: 13293_2017_153_MOESM2_ESM.xlsx-Sheet2-Unnamed_33
Genes (10): NCF2, NIBAN1, DHX9, SMG7, EDEM3, LAMC1, TSEN15, STX6, RNASEL, NPL

Column: 13293_2017_153_MOESM2_ESM.xlsx-Sheet2-Unnamed_35
Genes (17): RBBP5, CR2, NUCKS1, RAB29, IKBKE, PFKFB2, DSTYK, IL24, RASSF5, SLC45A3, FCMR, CD46, NUAK2, MAPKAPK2, ELK4, CD55, CR1

Column: 13293_2017_153_MOESM2_ESM.xlsx-Sheet2-Unnamed_37
Genes (11): FOXO3, RTN4IP1, ATG5, OSTM1, SEC63, PREP, BEND3, SOBP, SNX3, PDSS2, PRDM1

Column: 13293_2017_153_MOESM2_ESM.xlsx-Sheet2-Unnamed_39
Genes (34): SLX1A, GDPD3, PYCARD, CORO1A, RNF40, STX4, CD2BP2, ZNF629, CFAP119, AHSP, HIRIP3, PHKG2, SULT1A3, ZNF689, YPEL3, ZNF668, VKORC1, TBC1D10B, ZNF771, SEPHS2, ITGAL, PRR14, ZNF688, SETD1A, MAPK3, ITGAM, DCTPP1, BCKDK, ITGAX, PPP4C, RUSF1, KAT8, BCL7C, FBRS

Column: 13293_2017_153_MOESM7_ESM.docx-0-eQTL_gene
Caption: the effect size was lesser for all than for the pSS/SLE-associated SNPs (Additional file **7**)  “Sex-interaction analysis of T1D susceptibility SNPs”. List of SNP*sex interactions (only eQTLs with nominal p < 0.05 are shown). Result from a linear regression cis-eQTL analysis with a sex-interaction term, including 15 SNPs associated with T1D and a total of 161 genes included from 1 Mb regions surrounding the SNPs. (DOCX 68 kb)
Genes (6): CSNK2A1, SETD3, TBC1D1, EVL, FKBP1A, FAM110A
